Paper: PMC8761168
Gene lists read by software from the paper's tables and supplementary files (Rummagene). Names were converted to human gene symbols, whatever the organism studied; row order is not kept.

Column: NIHMS1754281-supplement-Figure_6_Statistical_Source_Data.xlsx-Figure_6-Upstream_Regulator
Genes (12): FGFR1, FOXA2, FN1, SOX2, IFNG, NKX2-1, ZEB2, HES1, GATA4, CDKN1A, SNAI2, IL3

Column: NIHMS1754281-supplement-Supplementary_Tables.xlsx-S_Table_1_Fibroblast_markers-IPF_CTHRC1_Top100markers
Caption: loss of distal alveolar fibroblast identity similar to IPF mesenchyme (Fig. 3c, blue box, **Supplementary Table 1**)
Genes (100): BHLHE41, HSPA1A, HCFC1R1, MMP14, GJB2, MMP2, SULF1, SPATS2L, TUBA1A, RGS16, SFRP4, CXCL14, HOPX, NTM, OLFML2B, MXRA5, SPARC, CST1, ENC1, SPON2, LOXL1, DIO2, ITGBL1, ST3GAL4, OSR2, INHBA, CD99, RCN2, NBL1, COL1A2, COL6A1, CERCAM, SSPN, FN1, CRABP2, TTC3, TGFBI, CMTM3, COL6A3, MMP11, SEPTIN11, NREP, CALD1, ASPN, TMEM119, COL10A1, NICOL1, COL1A1, HSPA1B, ADAM12, DNAJB1, PCOLCE, COL12A1, TIMP2, PMEPA1, COL5A1, SERPINH1, IGFBP5, MFAP2, TNC, ISLR, COMP, KDELR3, MXRA8, RCN3, RGS5, MDK, IGFBP3, AEBP1, RAB31, MOXD1, CTSK, LRRC17, BGN, ELN, CHN1, HTRA1, DPT, ITM2C, COL8A1, LAMP5, CTSB, PENK, ANGPTL2, CTHRC1, LGALS1, POSTN, CALU, PPIC, ID3, ZEB1, FBXO32, FSTL1, COL3A1, PYCR1, FKBP10, THBS2, COL5A2, OGN, HIGD1B

Column: NIHMS1754281-supplement-Supplementary_Tables.xlsx-S_Table_1_Fibroblast_markers-AHLMcultured_CTHRC1_Top100markers
Caption: loss of distal alveolar fibroblast identity similar to IPF mesenchyme (Fig. 3c, blue box, **Supplementary Table 1**)
Genes (99): SERPINH1, TGFB1, AEBP1, PDGFRB, CTSB, TGFB3, SPHK1, S100A8, SLPI, CTSK, COL5A1, APOE, CTHRC1, ENPP2, CRLF1, MMP11, MGP, ANO1, COL1A2, PXDN, HES4, POSTN, LCN2, IGFBP5, CHN1, MFAP4, NREP, COL4A2, LAMA4, SPARC, LRRC17, P4HA2, TPM1, COL5A2, COL6A1, COL8A1, OLFM2, COL15A1, TGFBI, ENC1, HES1, PMEPA1, CCDC102B, BHLHE40, COL1A1, MARCKS, COL18A1, ADAMTS12, UNC5B, COL6A3, CYSTM1, SPOCK1, F2R, NOTCH3, VCAN, BGN, COL6A2, SERPINB3, MFAP2, MYH9, LOXL2, IGFBP7, FN1, SPATS2L, PCOLCE, MFGE8, TAGLN, S100A9, SEPTIN11, TIMP1, C11orf96, PRRX1, ERRFI1, LAMP5, MAFB, MXRA8, PTK7, THY1, NUPR1, COL4A1, SRPX2, ISLR, IFITM3, SPON2, CD248, TIMP3, COL3A1, EDNRA, SDC2, FAP, KIF26B, NNMT, COL5A3, CALD1, ANGPTL2, SFRP2, SCG2, ACTA2, FSTL1

Column: NIHMS1754281-supplement-Supplementary_Tables.xlsx-S_Table_1_Fibroblast_markers-IPF_HAShi_Top100markers
Caption: loss of distal alveolar fibroblast identity similar to IPF mesenchyme (Fig. 3c, blue box, **Supplementary Table 1**)
Genes (98): PLIN2, VEGFA, LIF, INHBA, EIF4A1, THBS1, PLA2G2A, ATP13A3, UAP1, CYCS, GNL3, KPNA2, EMP1, SGK1, EIF4A3, MYC, PA2G4, HAS1, GSPT1, HNRNPAB, IL11, PTX3, C7, TUBA1C, LMNA, WTAP, PLAU, HNRNPU, SPHK1, FOSL1, SFRP1, NUCLEOLIN, SLC4A7, GPRC5A, MEDAG, LMCD1, BAZ1A, GCLM, SERPINE1, PFDN2, C3, TENT5A, CCDC80, TXNRD1, UGDH, CCL2, PLAUR, IL6, RSPO3, MAT2A, DDX21, NPM1, HMOX1, ARC, ATP1B3, RAN, CREM, CXCL3, HSPD1, CXCL8, MGST1, ERRFI1, CXCL1, CREB5, AMD1, KDM6B, NOP56, FST, TFPI2, CTSL, HSP90AB1, NOP16, CCN5, ABL2, IL1R1, LRRC59, WDR43, APOE, ZNF593, SRGAP1, PDLIM4, TNFRSF12A, CTSC, TNFAIP6, SMS, GFPT2, EIF3J, SFPQ, ENO1, HMGA1, EIF4E, ANGPTL4, DKK1, HAS2, CXCL2, ACSL4, BDKRB1, SOD2

Column: NIHMS1754281-supplement-Supplementary_Tables.xlsx-S_Table_1_Fibroblast_markers-AHLMcultured_HAShi_Top100markers
Caption: loss of distal alveolar fibroblast identity similar to IPF mesenchyme (Fig. 3c, blue box, **Supplementary Table 1**)
Genes (97): INHBA, EIF3A, UBR4, CXCL8, ACSL4, IL33, SMG1, SMOX, FST, FNBP4, SAMD4B, GREM1, CITED2, PAPPA, ABL2, CYP1B1, CXCL3, CEMIP, ITGA2, SLC43A3, NR3C1, ZBTB38, HGS, MTDH, ATF4, DNAJB9, HSPA9, PID1, ABHD17C, PNRC1, BTG3, HAS2, FGF7, TRIB3, MAFG, JARID2, SLC3A2, RASSF8, HMGA2, SESN2, LRRFIP1, IL11, OSBPL8, ATP2B1, CCDC71L, CXCL1, SQSTM1, CELF1, CSF3, RB1CC1, CXCL5, NRP1, RSPO3, NRG1, CLMP, HIF1A, TFPI2, SLC39A14, GLIS3, GOLGA4, CDCP1, CCL20, CANX, ATF5, PLIN2, STC1, NAMPT, VEGFA, PTGES, SRRM2, RND3, KMT2A, ARHGEF2, PPFIBP1, DDX21, FGF2, TNFAIP6, ATP13A3, FOXC1, DTWD1, BTG1, LIF, PLCG2, IL24, PTGS2, IL6, MMP3, HSPA5, IER3, BMP2, AHR, SPHK1, TMEM158, SOX4, GDF15, SERPINB2, SOCS2

Column: NIHMS1754281-supplement-Supplementary_Tables.xlsx-S_Table_3_Basal_cell_DEG-Supplementary_Table_3-Overlap_of_hAEC2-derived_and_IPF_basal_cell_signature_genes; NIHMS1754281-supplement-Supplementary_Tables.xlsx-S_Table_3_Basal_cell_DEG-Unnamed_7
Caption: loss of distal alveolar fibroblast identity similar to IPF mesenchyme (Fig. 3c, blue box, **Supplementary Table 1**)
Genes (108): ATP6V0B, BRI3, NOP10, MIF, PSMA7, MYDGF, FXYD3, CDKN1A, BAX, MRPL41, SDC1, ISG15, CTSB, NDUFB2, SELENOW, RPS19, TXNDC17, SERF2, SRM, MMP1, S100A10, TAF10, IGFBP7, ELOB, COL17A1, VWA1, GADD45GIP1, EIF6, OCIAD2, BSG, CNIH4, PHPT1, PFN1, ATP5F1E, FLNA, CAPNS1, COX17, NDUFAF8, VIM, NICOL1, S100A11, SH3BGRL3, RAC1, GUK1, GPI, LGALS7B, CYBA, TMSB10, LSM7, PHLDA2, PPP1R14B, CIB1, MMP7, ATP5MF, CD81, KRT14, C19orf53, ARF5, DYNLL1, ROMO1, IGFBP2, S100P, HES4, HSBP1, MRPL27, NDUFS5, NPDC1, CSTB, TIMP1, TYMP, LGALS1, MDK, UQCRQ, SSR4, GNAS, UQCR10, MKNK2, ITGA3, CDK2AP2, DDIT4, MT2A, UBL5, SOX4, ACTN1, PPIB, CDC42EP5, GDF15, LAMTOR2, CIAO2B, GNB2, SEC61G, NEDD8, MRPL57, NME1, SERINC2, PTMS, MARCKS, LGALS7, GNG5, ITGB4, RHOV, TRIM28, TINAGL1, JUND, CEACAM6, MT-ATP8, CFL1, RPL18A

Column: NIHMS1754281-supplement-Supplementary_Tables.xlsx-S_Table_4_Organoid_cell_types-Unnamed_1
Caption: loss of distal alveolar fibroblast identity similar to IPF mesenchyme (Fig. 3c, blue box, **Supplementary Table 1**)
Genes (58): KRT17, IGFBP2, LGALS1, S100A9, SFTPB, SERPINB4, S100P, RNASE1, GSTA1, DDIT4, TIMP1, CLDN18, SCGB3A2, S100A2, SLC34A2, S100A8, MSMB, SFTA2, SFN, KRT14, SELENOP, TCIM, PEBP4, NFKBIA, KRT6A, SFTPA2, PGC, CSTA, LRRK2, C4BPA, TSPAN1, CXCL2, ANXA2, HLA-DRB1, GADD45B, MMP1, KRT19, SERPINB3, SPRR3, HLA-DRA, KRT5, WIF1, SFTPC, LCN2, AQP5, LAMP3, S100A11, LY6D, ICAM1, ZFP36, SFTPA1, FGFBP1, KRT15, SFTPD, KRT13, TTN, NAPSA, CD74

Column: NIHMS1754281-supplement-Supplementary_Tables.xlsx-S_Table_4_Organoid_cell_types-Unnamed_6
Caption: loss of distal alveolar fibroblast identity similar to IPF mesenchyme (Fig. 3c, blue box, **Supplementary Table 1**)
Genes (60): SCGB1A1, GLS, IFI27, PEG10, HMGB3, CSTA, LY6D, AREG, MSMB, SERPINB4, CLCA2, TM4SF1, FTL, RAB27B, S100A8, KRT18, CLIC3, KRT15, SLC34A2, GJB2, CITED2, PRSS1, FAM3D, LCN2, KRT7, TMSB4X, IGFBP2, EMP2, KRT6A, TXNRD1, PDZK1IP1, MRPL14, ICAM1, S100A2, KRT14, CHI3L1, SERPINB3, TMC5, NAPSA, LGALS7, AQP5, LGALS7B, PRSS2, SCGB3A1, HOPX, KRT5, KRT17, SPRR3, LMO7, RPS4Y1, SERPINA1, BPIFB1, PKIB, ALDH3A1, MMP1, KRT13, S100A9, KRT8, GSTA1, S100P

Column: NIHMS1754281-supplement-Supplementary_Tables.xlsx-S_Table_4_Organoid_cell_types-Unnamed_11
Caption: loss of distal alveolar fibroblast identity similar to IPF mesenchyme (Fig. 3c, blue box, **Supplementary Table 1**)
Genes (58): SFTPD, GNG11, LY6D, COL1A1, CLDN4, FN1, C4BPA, S100A6, PGC, LGALS1, KRT15, QSOX1, GAPDH, SCGB3A2, COL1A2, SCGB3A1, NFKBIA, IGFBP5, VIM, COL3A1, TFF1, IL6, LCN2, STC1, SFTPB, CEBPD, SLC34A2, COL6A3, TFPI2, CXCL5, POSTN, TXNIP, ZFP36, S100A4, MMP3, MT2A, KLF5, TMEM158, COL6A2, RNASE1, CXCL2, FST, TPM2, CDA, FGFBP1, SFTPA1, TTN, TIMP1, JUN, TACSTD2, SLPI, MMP2, FGF2, CLU, SFTPA2, GADD45B, HES1, ELF3

Column: NIHMS1754281-supplement-Supplementary_Tables.xlsx-S_Table_4_Organoid_cell_types-Unnamed_16
Caption: loss of distal alveolar fibroblast identity similar to IPF mesenchyme (Fig. 3c, blue box, **Supplementary Table 1**)
Genes (60): LCN2, LAMA3, KRT6A, SLPI, FGFBP1, TTN, RNASE1, SFTPA2, MDK, SCGB1A1, CXCL17, H4C3, FAM3D, WFDC2, AKR1B10, IGFBP6, IGFBP7, CD74, IGFBP2, ITGA6, ODC1, SFTPD, ITGB1, MT1X, NAPSA, FSCN1, S100A2, SFN, KRT17, SFTPC, SCGB3A2, GSTA1, CXCL2, SERPINA1, PIGR, LAMC2, COL17A1, DST, SFTPA1, KRT14, KRT15, MSMB, SLC34A2, SFTA2, BPIFB1, AQP5, SPRR3, COXFA4L2, SCGB3A1, LAMB3, CAV1, H2AZ1, TUBA1B, PGC, TINAGL1, KRT5, SFTPB, GJB2, MMP1, HLA-DRA

Column: NIHMS1754281-supplement-Supplementary_Tables.xlsx-S_Table_4_Organoid_cell_types-Unnamed_21
Caption: loss of distal alveolar fibroblast identity similar to IPF mesenchyme (Fig. 3c, blue box, **Supplementary Table 1**)
Genes (60): TNFSF10, CSTA, MSMB, CXCL2, LCN2, VIM, SLPI, CXCL17, SFTPD, SPRR3, SFTA2, LAMC2, S100A8, SERPINB3, TTN, SERPINA1, MMP1, TUBA1B, CYP4B1, MT2A, SCGB1A1, CSTB, RARRES1, SFTPC, AQP5, SFTPB, SCGB3A1, KRT14, DHRS9, MT1E, FTL, FAM3D, PGC, SERPINB4, SPINK5, TCN1, LGALS1, GDF15, AREG, SLC34A2, WFDC2, MDK, ODC1, NAPSA, SFTPA1, SFTPA2, HOPX, LAMB3, CAV1, PSCA, S100A9, TFPI2, GSTA1, VMO1, PRSS2, BPIFB1, S100P, KRT13, S100A10, SCGB3A2

Column: NIHMS1754281-supplement-Supplementary_Tables.xlsx-S_Table_4_Organoid_cell_types-Unnamed_26
Caption: loss of distal alveolar fibroblast identity similar to IPF mesenchyme (Fig. 3c, blue box, **Supplementary Table 1**)
Genes (59): KRT6A, SFN, SFTPC, SFTPB, TUBB4B, SLC34A2, HOPX, TPPP3, MORN2, SFTPD, LY6D, RSPH1, S100A2, CXCL2, CCDC74A, KRT17, CIMIP1, ROPN1L, PIERCE1, PGC, CFAP90, SFTA2, FAM229B, FOXJ1, NAPSA, S100A14, TSPAN1, CFAP126, HOATZ, CCNO, LDHA, BPIFB1, CAPS, LGALS1, TMEM190, CXCL3, S100A9, TUBA1A, NUCB2, CETN2, CAPSL, KRT5, DNALI1, CXCL8, AGR3, SFTPA2, SPMIP6, ADIRF, SAA1, AREG, CIMAP3, CFAP144, SFTPA1, FGFBP1, IER3, NFKBIA, KRT13, KRT14, ZMYND10

Column: NIHMS1754281-supplement-Supplementary_Tables.xlsx-S_Table_5_ABI1_vs_ABI2-Supplementary_Table_5_Differentially_expressed_genes_in_ABI1s_vs_ABI2s
Caption: loss of distal alveolar fibroblast identity similar to IPF mesenchyme (Fig. 3c, blue box, **Supplementary Table 1**)
Genes (968): PELI1, MBNL1, WASL, TNFRSF12A, CLDN1, C11orf96, LAMB1, TM4SF1, GORASP2, BRD2, EPHX1, FLRT3, SH3RF1, AGR3, CD2AP, CCNL1, IGFBP5, TSPO, NTN4, TNC, UBTD1, XBP1, ATP2C2, CYCS, ADGRF1, ZMYND8, LMO7, PTBP3, ITM2B, VSTM2L, COL1A2, PTPRE, PDCD5, COL4A2, SGPP2, CEACAM6, DMKN, YTHDC1, PAFAH1B1, DUSP6, ALDH1A3, MYOF, NKX2-1, SAA1, DDIT4, DCBLD2, SGMS2, FDFT1, BRD4, CAMK2N1, TP53I3, JUN, SSR2, MRPL14, CYP24A1, MT-ND1, C3, AQP1, ASAH1, TFF1, H1-10, CHD2, AHCYL1, COX7B, RPL37, FN1, CELF2, PTPN1, AKR1C2, LRRK2, UBE2R2, ACSL1, MYO1B, MYO1G, IER3, CRYBG3, CAVIN2, SH3BGRL3, HIF1A, MT-ATP8, SLC25A4, ADH5, ADGRF5, RAB27A, CEBPB, CDKN1A, SCAND1, MSMB, ERBIN, PIM3, EBP, VDAC1, CAP1, TTN, CENPF, CKS1B, ARGLU1, RPL35, TPM1, ITGB6, ZNF385B, SPON2, FOSB, AQP3, RTN4, PARP1, MISP, MPST, HSPA1B, C19orf33, PRKCZ, RRBP1, CXCL14, LLGL2, EMC10, KRT6A, PLXNB2, EEF1B2, COL3A1, PSMD2, LURAP1L, MAST4, UCHL1, NDUFS5, MMP2, RPL7, AKR1C1, ATF3, SMIM14, C4BPA, BSPRY, NEU1, RNF5, PMEPA1, CDC42EP1, CELF1, RAB25, LMO3, RAB14, TMEM158, CALD1, RPS4X, ARL3, TMSB4X, ANK3, PLTP, PRKCI, NHSL3, RHOB, SYNE1, TMEM54, HMGA1, EFHD2, FGF7, ZFAND6, NDRG1, WWC2, GIPC1, WFDC2, FOSL2, NFKBIA, GLTP, KMT2E, GNG12, AQP4, S100A4, BAIAP2L1, IL1R1, TMPRSS4, BCAM, NT5E, ZBTB20, SELENOM, HMGB3, RBM47, ARHGAP29, RPL22L1, GKN2, ECM1, MBIP, SPARC, RPS4Y1, MACROD2, CFH, IGFBP2, SFTPC, CXCL5, KMT2C, TSHZ1, LMO4, SPDEF, STEAP4, PRDX1, LTBP2, UTRN, TACSTD2, COL17A1, FBP1, ID1, ARRDC3, FADS1, OSBPL8, IMP3, TMEM139, SPTBN1, GLUL, TMEM40, IGFBP7, MCL1, ZC3H12A, LGALS7B, TRA2A, CYB5A, BBC3, NEDD9, EPCAM, ID3, TNFAIP6, ABCA7, EVI5, SLC22A31, PSMB7, PGC, CSTA, DKK3, S100P, LTBP1, HLA-DRA, IKBIP, UACA, PPP1R15A, CLEC11A, KRT15, LAMB3, HSPA5, ACOT7, PRRC2C, PARP14, DPM2, LGALS3BP, BHLHE40, CTSH, ABLIM1, SPATS2L, SERPINB3, DNAJA1, FRMD6, MT2A, PTPRF, H1-3, AHNAK2, ACTN1, ALOX15B, ITGB5, MT-ND4L, ICAM1, RPL37A, VIM, FOXP1, SPINK5, TPM2, SLC16A5, PHLDA3, C16orf89, UBE2D3, KRT7, FST, IDI1, LRATD2, CRB3, HK2, RPL6, HMGCR, CAT, POSTN, LAMP3, NFKBIZ, CDS1, TSC22D3, SMIM30, IRX3, GOLGB1, PRNP, COXFA4L2, RAB32, EPPK1, MFSD2A, G0S2, CDH1, CCDC90B, PFDN5, JUND, IFT57, ITPKC, PIGR, TGFBI, FAM3D, TBX3, FAP, LSR, EPS8L2, TNFAIP8, TMSB10, PITX1, ACSL4, CLIC3, DUSP5, TMEM63B, PDLIM4, GSTO1, MMP3, H1-5, FAM13A, SOD3, GPBP1, MID1IP1, ID4, FASN, MPZL2, MACC1, INSIG1, SMIM1, MYADM, SPINK1, TIMP2, SPRR3, PDXK, SPRR1B, ARL5B, RHOC, SLC6A8, AGR2, G6PD, CD47, ADM, IL33, TMPRSS2, RASAL2, CD9, SMPDL3B, RASEF, PSMB9, SCGB3A1, CP, HSPB1, RNF213, MAGI1, CLDN3, TUBA1B, PLAAT4, HADHB, CCDC85B, ATP2B4, KXD1, RPS11, GSTA1, ITGB1, F3, RBM25, PCBP2, UBL3, SECISBP2L, IGFBP4, PCSK9, RBMS1, UBA52, CYSRT1, SAT1, TOP2A, TUBA4A, CDKN2B, RGS10, CKB, BIRC3, DRAP1, TPT1, YPEL5, ST3GAL1, TSPAN8, SERPINB4, COL12A1, DCXR, JMJD1C, MTUS1, BGN, MYO6, GJA1, AKR1C3, CFLAR, THBS2, SCAMP2, MCRIP2, PTP4A1, PPP4R1, SPG21, SQLE, SEPHS2, SCGB3A2, AMD1, HMGN3, VWA1, NEDD4L, NCOR2, PON2, MLLT3, S100A14, ST14, TAGLN, RPS21, NUDT1, NFATC3, CXCL16, KRT8, SRSF11, SQOR, UPF3A, HAS2, DESI2, TM7SF2, RAD21, HMGN1, CD74, GSTA4, LDLR, ELOB, ENO1, TIMP1, MT1X, CXXC5, SERPINE1, MET, NBL1, DGKD, ITSN2, LCN2, ARHGDIB, SMOX, TFPI2, GBP2, MSMO1, PPP2R2A, S100A9, SERPINF1, GPRC5A, SFTPB, AGER, RGS16, TRAF4, DUSP1, CGNL1, NACA, PPFIBP1, SEMA3B, LIMCH1, JTB, IBTK, PTPN12, REL, ATP2B1, IL6ST, RPLP1, RAB10, RND3, RPL18A, COL1A1, IGFBP6, C1orf116, TMEM41B, SSR3, TNFRSF21, CCL20, SFTA2, UQCRH, PTMA, IRX2, ARL14, MAGI3, HYAL1, FHL2, CAPS, CHMP4B, MT1E, EZR, SDR16C5, TMEM97, PPA1, FSCN1, SOX4, RAB20, PTGS2, MAP2K3, MGLL, HNRNPA0, TC2N, GPX2, HSD17B6, SFT2D1, SDF2L1, STING1, KRT13, ADRB2, GSTM3, CTSE, CISD3, SCOC, NR2F1, SELENOP, COX6C, MSLN, LPCAT1, FGFBP1, CEBPA, CD81, ICA1, VCL, TWIST2, GYPC, FABP5, MMP7, COX4I1, COL6A3, DHCR24, PAPPA, KRT16, PPP1R15B, PNPLA2, FAM20C, IL13RA2, RHOBTB2, SLC2A1, JPT1, EMP3, MVD, DNAJC15, CCM2, PLAAT3, PSMB4, CD44, VPS37B, RAC1, GOLM1, NPEPPS, ERLEC1, PAFAH1B3, NINJ1, CAV1, NBEAL2, S100A2, MMP1, HSPA1A, GCLM, KRT5, CCNI, CLU, ATP1B1, RAB5B, TGFBR2, EPS8, RPS24, FOLR1, MSRB1, AFF4, PTTG1, DYNC2I1, GADD45B, RILP, CITED4, TNNC1, ITGA2, C1GALT1, DDX17, HSBP1, LPP, TJP1, PHGDH, VEZT, NKTR, ZFP36, INSIG2, PPP2R5A, DPYSL2, TMEM125, IDS, LTA4H, TMEM87A, SLPI, AXL, LGALS7, DNAJB1, NDUFA1, IRF2BP2, TNFRSF10B, FGF2, GLS, SHROOM3, PEBP4, RPL36A, AMIGO2, TACC2, ST3GAL5, CXCL1, LRP1, TXNRD1, CXCL8, SLC25A1, PNRC2, PGLS, CITED2, MMADHC, ZBTB43, ATP11A, CEMIP, ARL4D, KRT17, EMILIN1, PYM1, GPX4, ANXA5, TRIM29, TCF4, COL18A1, HBEGF, ALDH1A1, SERF2, SPRING1, RPS17, IFI27, GBP1, RAB17, PDZK1IP1, SERPINB6, PDAP1, TMC5, MKNK2, TMOD3, RNASE1, TENT5B, SRRM2, KRT18, LRRC75A, TOMM7, GNAS, SMARCB1, AKAP13, RPS27L, C1S, TRAM1, FKBP10, UBE2S, CCN1, MLPH, TIMP3, F11R, TNFRSF1A, CCND2, NDNF, ZNF217, SFRP1, MT-ND3, CSRP2, SON, MORF4L2, CHCHD10, KRAS, ARF6, MRPL40, HPCAL1, HLA-DPA1, CSF1, GAS6, FOS, PKIB, TPM4, TSPAN13, UBE2C, IGFBP3, MECOM, CTDSP2, EFNA1, RNF145, PPARG, MAL2, RARRES2, ERG28, SEMA4B, VAPA, FADS2, SPSB1, PXDN, HPGD, DUSP23, CLDN4, LIPH, RNF19A, BCL2L1, EREG, CDK6, HLA-C, LUM, HERPUD1, OCIAD2, GALNT10, LIF, CTBP2, EDN1, RBM39, KRT14, TCIM, ADGRE5, STAU1, MT3, RCOR1, MEGF9, RPL22, RPS25, IQGAP1, TXN, LYN, PCOLCE, PLIN2, GCLC, RPL31, EIF5, EIF3K, ABCC3, NR4A2, SLCO2A1, CDC42EP3, KRTCAP3, SGMS1, SERP1, SQSTM1, BAZ1A, TES, PROS1, ZDHHC21, MALSU1, CEBPD, MAP1LC3B, AQP5, DNTTIP1, LPIN1, NAPSA, BNIP3, GNG11, PERP, S100A6, CMTM8, AREG, PSMB8, RASSF7, MIF, GAPDH, ANXA2, ACSS2, H3-3B, ATP6AP2, PI3, RAB11FIP1, MRPS26, CHMP2B, SLC25A36, CLIC4, VMP1, ORMDL2, STC1, GSTP1, RFC1, CMPK1, TAGLN2, SPAG9, CNN3, EMP2, CLDN18, TCN1, WIF1, PHLDA1, PPP4C, IRF2BPL, SERPINA1, GLIPR1, AKR1B10, WSB1, RAB27B, PTGR3, PLAT, PEG10, CXCL2, ITGAV, ALCAM, CALM2, UBAP1, IL11, S100A8, PRSS8, CD46, THY1, CLMP, BCL9L, GM2A, TOR1AIP2, SLC6A14, FNBP1L, THRAP3, CCT8, ATOX1, GSE1, MBNL2, TMUB1, IL6, FSTL1, RIPK2, CSF3, COBL, SELENBP1, KCNN4, RAB13, SLC25A37, WNK1, MYL12B, CDH11, ITGA6, GNAQ, TRADD, TNFAIP3, ARPC5L, SLC34A2, DTWD1, EXPH5, RNH1, ZFAND5, ATP5ME, KLF5, DLC1, EGR1, PFDN2, GDF15, ACAT2, MT-ATP6, ABCA3, ADIRF, USP16, FBXO32, CKS2, SUSD2, MTDH, CCDC186, DDR2, TAOK3, SCGB1A1, NABP1, CLIC2, HINT1, RASD1, CD55, EFNB2, CSTB, IRF1, SPINT1, SERPINB5, FNIP2, UBC, VCAN, TSC22D1, TRIB1, PNRC1, AKAP9, HTRA1, EVA1B, PKP3, CDC42EP5, ADK, RPLP0, ADAMTS1, GJB2, DCUN1D5, IMPA2, YPEL3, KCNQ3, ERCC1, NAMPT, DCN, ARL6IP5, BAMBI, LGALS1, STXBP2, CD82, STK17A, IFI16, LPIN2, MUC1, LGMN, FXYD3, MT-CO3, NR2F6, HOPX, WWC3, HLA-DRB1, SDC4, CRACR2B, MDK, TIPARP, HSP90B1, SH3KBP1, IFI27L2, PRSS2, ARRDC1, MMP15, COL6A1, CRYBG1, MAP1B, BACE2, SERPINE2, ALDH3A1, HMGCS1, DDRGK1, RBP1, LY6D, ELF3, MIDN, TMEM243, FEZ1, PCBP1, RBPMS, VSIG1, CCDC6, MYO5C, TKT, FAM184A, UBE2H, NAV1, EBPL, SCD, PIM1, DYNC2I2, TMEM179B, ITGA3, CCDC12, NCOA7, ATP5MK, PRSS1, C6orf62, AFDN, RHOF, LAMC2, STOM, CLCA2, TSPAN3, ACBD3, H1-0, KCTD12, TNFRSF11B, TXNIP, TSPAN1, TMEM92, HRAS, NCEH1, CA12, PPP1R9A, UBE2D1, ZFP36L1, TMEM165, ALDH3A2, HNRNPDL, S100A11, COL6A2, DSG2, SFTPD

Column: NIHMS1754281-supplement-Supplementary_Tables.xlsx-S_Table_6_Human_lung_info-IPF_F
Caption: loss of distal alveolar fibroblast identity similar to IPF mesenchyme (Fig. 3c, blue box, **Supplementary Table 1**)
Genes (10): F7, F2, F11, F8, F9, F12, F3, F10, ATP5PF, F5
